Source: Rummagene, which extracts columns of genes from supplementary tables. Genes are given as human symbols even where the study used another organism, and not in the table's order.

Genes (5): DPP9, GSDMD, DPP8, ACSL4, GPX4
Column: 40001_2025_2861_MOESM1_ESM.docx-1-Antibodies

Paper: PMC12265219
